Paper: PMC9696103
Gene lists read by software from the paper's tables and supplementary files (Rummagene). Names were converted to human gene symbols, whatever the organism studied; row order is not kept.

Column: medicina-58-01660.nxml--Gene
Caption: with consequential lack of GSTT1 enzyme activity, is present in approximately 20% of Caucasians (**Table 1**)  Distribution of common GST polymorphisms in humansGSTA1GSTP1GSTO1GSTO2GSTT1GSTM1
Genes (6): GSTM1 GSTT1 GSTO1 GSTP1 GSTA1 GSTO2
